Source: Rummagene, which extracts columns of genes from supplementary tables. Genes are given as human symbols even where the study used another organism, and not in the table's order.

Genes (17): CBX3, CHD4, FOXP4, GATA3, HDAC2, KDM1A, MSH6, MTA1, MTA2, NUMA1, PARP1, RUNX1, SATB1, SETD2, SIN3A, SMARCD2, SMARCE1
Column: mmc4.xlsx-BCL11b-Interacting_partner_of_BCL11b

Paper: PMC11070343
